Paper: PMC6307166
Gene lists read by software from the paper's tables and supplementary files (Rummagene). Names were converted to human gene symbols, whatever the organism studied; row order is not kept.

Column: 13046_2018_1006_MOESM2_ESM.xls-Sheet1-Description
Caption: A total of **2**  Data 1. Fifteen new circRNAs identified by RNA-seq in 4 pairs of CRC and adjacent normal mucosa tissues. (XLS 34 kb)
Genes (13): MMP12 ERG SLC38A10 RHBDL2 PRKAG2 SCARA5 TMPRSS4 JAG2 PDE4C TMC4 EVC2 GGA2 TMC5

Column: 13046_2018_Article_1006.nxml--Gene_Name; 13046_2018_1006_MOESM4_ESM.xls-Sheet1-Unnamed_8
Caption: A total of 2**1**  Top 10 dysregulated circRNAs in CRCASPHD1PVT1SPIDRFGD6HOMER1APLP2CDK8MACROD1VAPATRAPPC9PRKAG2ITGALITFG2ABTB1DDX17TRPM4AMBRA1SCAND2PLMF1GIGYF1
Genes (18): PRKAG2 SPIDR VAPA TRAPPC9 APLP2 FGD6 HOMER1 MACROD1 ABTB1 LMF1 ITFG2 DDX17 CDK8 GIGYF1 ASPHD1 AMBRA1 TRPM4 ITGAL
